Paper: PMC7174896
Gene lists read by software from the paper's tables and supplementary files (Rummagene). Names were converted to human gene symbols, whatever the organism studied; row order is not kept.

Column: medscimonit-26-e922149.nxml--Enzyme_genes
Caption: using 1% agarose gel electrophoresis (Beyotime Biotech). Premiers for PCR assay are listed in **Table 1**  Primers for CYP450s amplification for PCR assayCYP1A1ReverseCYP1A2CYP2A13CYP2B6CYP3A4
Genes (5): CYP1A2, CYP2A13, CYP1A1, CYP3A4, CYP2B6
